Paper: PMC3305333
Source: Rummagene, which extracts columns of genes from supplementary tables. Genes are given as human symbols even where the study used another organism, and not in the table's order.

Column: pgen.1002548.s005.xls-Supplementary_Table_1-Supplementary_Table_1_Overview_of_all_867_polymorphisms_meta-analyzed_in_the_March_31st_2011_datafreeze_using_random-effects_allelic_models
Caption: the recently proposed PD loci [21] (median sample size 14,896, see Table 2 and **Table S1**)  Overview of all 867 polymorphisms meta-analyzed in the March 31st 2011 datafreeze using random-effects allelic models. Random-effects allelic meta-analyses were performed on polymorphisms for which four or more independent datasets were available. Meta-analyses after stratification for different ethnic descent were performed if at least three independent datasets were available in the respective stratum (applicable only to samples of European and Asian descent). Each nominally significant meta-analysis result (P<0.05) was graded according to the HuGENet interim criteria. For details on how these criteria are applied, see Text S1. Meta-analysis results in this table are ordered by genomic location. OR = Odds Ratio, CI = confidence interval, N minor = number of minor alleles, Ethnicities: C = Caucasian, A = Asian, D = African Descent, H = Hispanic, O = Other/Mixed, Low OR = OR<1.15 or ≥0.87, respectively, F = loss of significance in the respective meta-analysis after exclusion of the first study, HWE = loss of significance after excluding studies violating HWE (P<0.05), Regr = evidence for small-study/publication bias using a modified regression test (see Text S1), A = Grade A (‘strong’ epidemiologic credibility), B = Grade B (‘modest’ epidemiologic credibility), C = Grade C (‘weak’ epidemiologic credibility), logBF = Bayes Factor (see Text S1). “*” denotes SNPs that have been supplemented by additional data after the datafreeze (in total this applies to 147 SNPs, see Text S1 for the description of included datasets).(XLS)  Click here for additional data file
Genes (285): A2M ABCA3 ABCA5 ABCB1 ACACA ACE ACOT11 ADAMTS16 ADCYAP1R1 ADH1C ADORA2A AGBL4 ALKAL1 ANKK1 AP3B1 APOB APOE ARNT ATP13A2 B2M BCHE BCL2 BDNF BORCS7 BST1 C9 CALB1 CALR CAMK1D CAPN2 CARMIL1 CASP9 CCL2 CCNY CCR2 CCSER1 CDC42 CDCP2 CDH6 CDKN2C CEP85 CHI3L2 CNNM2 COL19A1 COMT CPLX1 CPT2 CR2 CREM CRHR1 CSMD1 CTSD CUL2 CXCL8 CXCR4 CYP17A1 CYP19A1 CYP1A1 CYP1A2 CYP2C19 CYP2C9 CYP2D6 CYP2E1 CYP4X1 DBH DCC DDOST DECR1 DGKQ DHCR24 DLST DNAH11 DRD2 DRD3 DRD4 ECHDC2 EFNA5 EIF2B3 ELAVL4 EN1 EN2 EPHA4 EPHB1 EPHB2 EPHX1 EPHX2 EPS15 ESR1 ESR2 ETV6 FADS2 FAF1 FAH FARP1 FER FGF2 FGF20 FRMD5 FTL FYN GAK GALNT3 GBA1 GBF1 GCH1 GIGYF2 GLIS1 GLO1 GNAI3 GPATCH2 GPX7 GRIN2B GRN GSK3B GSTM1 GSTO1 GSTO2 GSTP1 GSTT1 HFE HIVEP3 HLA-DQB1 HLA-DRA HLA-DRB5 HNMT HSPA5 HSPA9 HTRA2 HYKK ICAM1 IDE IFNG IFTAP IL10 IL1A IL1B IL2 IL2RA IL4 IL6 IREB2 ITGA8 KANSL1 KCNA5 KEAP1 KIF11 KLC1 KTI12 LDLRAD1 LINGO1 LINGO2 LMX1A LMX1B LRP1 LRP8 LRRC42 LRRK1 LRRK2 MAOA MAOB MCCC1 MED13 MMRN1 MRAS MROH7 MTARC1 MTHFD1 MTHFR MTIF3 MTR MUC19 NAT2 NBN NCAM1 NDC1 NDUFA6 NDUFB8 NDUFV2 NEDD9 NFE2L2 NOS1 NOS2 NQO1 NR4A2 NSF NTNG1 NUCKS1 OSBPL9 OTX2 PACRG PAK4 PARK7 PASD1 PCGF3 PCSK9 PDXK PGGHG PHACTR2 PINK1 PITX3 PKD1L1 PLA2G7 PLEKHM1 PLXNA2 PLXNC1 PM20D1 PON1 PON2 PPIP5K1 PPP3CA PRDM2 PRKCZ PRKN PRNP PTGS2 RAB3B RAC2 RBFOX1 REC114 RIC3 RNF11 RRAS2 SCP2 SEC61A1 SEMA5A SEMA6D SERPINA3 SERPING1 SHISAL2A SLC1A7 SLC22A2 SLC41A1 SLC45A3 SLC6A3 SLC6A4 SLIT3 SNCA SNCAIP SNCG SND1 SOD2 SPATA6 SPPL2C SPR SS18L1 SSBP3 STK39 STOX1 STX8 SUN3 TACR1 TCF12 TDRD10 TF TFAM TFRC TGFA TGFB2 TH THAP12 TMEM175 TMEM61 TMPRSS12 TMT1A TNF TPRG1 TRIO TRIP12 TRMO TTC22 TTC4 TUSC1 TUT4 TXNDC12 UBE2L3 UCHL1 UNC5C USP24 VEGFA VIPR1 WNK1 ZFYVE9 ZNF804B ZSWIM6 ZYG11B
